Paper: PMC11730456
Gene lists read by software from the paper's tables and supplementary files (Rummagene). Names were converted to human gene symbols, whatever the organism studied; row order is not kept.

Column: tcr-13-12-6732-supplementary.pdf-0-Gene
Genes (11): C7 CORT CXCL12 FGF10 JAM3 LCN1 NTF3 PGR PTGER3 SEMA6D USP2
